Paper: PMC6094955
Source: Rummagene, which extracts columns of genes from supplementary tables. Genes are given as human symbols even where the study used another organism, and not in the table's order.

Column: NIHMS965313-supplement-4.txt--Unnamed_2
Genes (129): ARID3A, ATF1, ATF2, ATF3, BATF, BCL11A, BCL3, BCLAF1, BDP1, BHLHE40, BRCA1, BRF1, BRF2, CBX3, CCNT2, CEBPB, CEBPD, CHD1, CHD2, CREB1, CTCF, CTCFL, E2F1, E2F4, E2F6, EBF1, ELF1, ELK1, ELK4, EP300, ETS1, EZH2, FOSL1, FOSL2, FOXA1, FOXA2, FOXM1, FOXP2, GATA1, GATA2, GATA3, GTF2B, GTF2F1, HDAC1, HDAC2, HDAC6, HMGN3, HNF4A, HNF4G, HSF1, IKZF1, IRF1, IRF3, IRF4, JUN, KDM5B, MAZ, MBD4, MEF2A, MEF2C, MTA3, MYBL2, MYC, NANOG, NFATC1, NFE2, NFIC, NFYA, NFYB, NR2C2, NR2F2, PHF8, PML, POLR3A, POU2F2, POU5F1, PPARGC1A, PRDM1, RBBP5, RCOR1, REST, RFX5, RUNX3, RXRA, SAP30, SETDB1, SIN3A, SIRT6, SIX5, SMARCC1, SMARCC2, SMC3, SP1, SP2, SP4, SPI1, SREBF1, SRF, STAT1, STAT2, STAT3, STAT5A, SUPT20H, SUZ12, TAF1, TAF7, TAL1, TBL1XR1, TBP, TCF12, TCF3, TCF7L2, TEAD4, TFAP2A, THAP1, TRIM28, UBTF, USF1, USF2, WRNIP1, YY1, ZBTB33, ZBTB7A, ZEB1, ZKSCAN1, ZNF217, ZNF263, ZNF274, ZZZ3

Column: NIHMS965313-supplement-3.txt--Unnamed_4
Genes (63): APOBEC4, ARMS2, ARPC5, AS3MT, BLK, BLTP3A, BTNL2, C1orf141, CASS4, CCL2, CLIC1, COL10A1, COL4A2, EDC4, EEF1AKMT2, ESRP2, F11, FADS2, GAB2, GINS1, GMFG, GPX1, GSDMB, HAAO, HLA-B, HLA-DQA1, HLA-DRB1, ICA1L, IL18RAP, IRGM, LHCGR, LRRC37A, LSP1, MAPT, NDFIP1, PARK7, PDGFRA, PLCD4, PPP5C, PSORS1C1, PSORS1C2, PSRC1, PYROXD2, RAB17, RNASET2, RNF39, S100P, SIDT2, SKOR1, SLC7A6, SLCO4C1, STK39, SYNGR1, TFDP2, TMEM60, TNFAIP3, TNFSF15, TRIM29, UFL1, WDR86, ZBTB10, ZFP90, ZGLP1

Column: NIHMS965313-supplement-5.xlsx-Supplementary_File_1_txt-Unnamed_3
Genes (66): ATF3, BATF, BCL11A, BCLAF1, BDP1, BHLHE40, BRCA1, CEBPB, CHD1, CTCF, CTCFL, EBF1, EP300, EZH2, FOSL1, FOSL2, FOXA1, FOXA2, GATA1, GATA2, GATA3, HDAC2, HDAC6, HNF4A, HNF4G, HSF1, IKZF1, IRF1, IRF3, JUN, MEF2A, MYC, NANOG, NFYA, NR2C2, NR2F2, POLR3A, POU5F1, PRDM1, REST, RFX5, RXRA, SETDB1, SIRT6, SMARCC1, SMARCC2, SP2, SPI1, SRF, STAT1, STAT2, STAT3, SUPT20H, SUZ12, TAL1, TCF12, TCF7L2, TEAD4, USF2, YY1, ZBTB33, ZEB1, ZNF217, ZNF263, ZNF274, ZZZ3
